Paper: PMC4416711
Gene lists read by software from the paper's tables and supplementary files (Rummagene). Names were converted to human gene symbols, whatever the organism studied; row order is not kept.

Column: pone.0125277.s003.pdf-0-Unnamed_0
Caption: and Oligo Analyzer 1.0.2 programs (Kuopio University, Kuopio, Finland, primers sequences are enlisted in **S3 Table**)  Sequences of primers designed for genes found to be regulated in microarray analysis and validated by RT-qPCR analysis.(PDF)  Click here for additional data file
Genes (5): GREM1, PAPSS2, REG4, SPOCK2, ZNF32

Column: pone.0125277.s004.pdf-0-Unnamed_0
Caption: growth and proliferation” was found to be relevant and accounts for six down-regulated genes (**S4 Table**)  Genes found to be specifically regulated by siRNA TMPRSS2-ERG III or siRNA TMPRSS2-ERG IV and involved in networks affecting cellular movement, survival, and morphology (1 of 2 pages).(PDF)  Click here for additional data file
Genes (19): ADRA2A, AGER, ANXA1, CALCA, ERG, GAK, LAT, LPXN, MGLL, NPR3, P2RY1, PDHB, PIDD1, PSMB5, PYGM, REC8, RPS27, RPS4X, ZNF692

Column: pone.0125277.s004.pdf-1-Unnamed_0
Genes (10): ARHGDIB, CBFA2T2, GLS, HS2ST1, LPP, MEST, MT-ND4, MT-ND5, PAPSS2, UCHL3

Column: pone.0125277.pdf-1-Sequence
Genes (5): ERG, PAPSS2, PHGR1, REG4, ZNF32
